Paper: PMC9772183
Source: Rummagene, which extracts columns of genes from supplementary tables. Genes are given as human symbols even where the study used another organism, and not in the table's order.

Column: 41467_2022_35501_MOESM5_ESM.xlsx-Sheet1-GN
Caption: Thus, we tested whether UFBP1 tethered UFL1 to the ER. In agreement with previous reports6,10,**2**  Supplementary Data 2
Genes (9): CYB5R3 DIMT1 LYAR MSI2 NPM3 RRP15 SDAD1 SEC62 TMCO1

Column: 41467_2022_35501_MOESM4_ESM.xlsx-Sheet1-GN
Caption: UFBP**1**  Supplementary Data 1
Genes (59): ADSL ANXA5 ATP2A2 ATP5F1A ATP5F1B CA2 CAPZB CCT2 CCT4 CDK5RAP3 CKB CYB5R3 DCTPP1 DDRGK1 DHRS7 EDF1 EIF4A1 EIF5A EMD EPHX1 FDPS GDI2 HBA1 HBB HNRNPF HSP90B1 HSPD1 KIF11 LBR LCLAT1 LDHB NONO NSDHL PCBP1 PCNA PGD PHB1 PHGDH PSMA1 PSMA7 PTBP1 RAB3GAP1 RAB3GAP2 RABGGTB RTN4 SERBP1 SERPINB4 SERPINB7 SLC25A3 SLC25A6 STK38 TCP1 TEX264 TIPRL TMSB4X UFC1 UFL1 VCP VIM
